Gene lists read by software from the paper's tables and supplementary files (Rummagene). Names were converted to human gene symbols, whatever the organism studied; row order is not kept.

Genes (251): A1CF A2M ACKR4 ACSL6 ADAM12 ADAM8 ADAMTS14 ADGRD2 ADH1C AGBL1 AGT AHSG ALB ALDOB ALOX5 ALOX5AP ALPK3 AMBP ANLN ANO8 APOA2 APOA4 APOB APOC3 APOH ARHGAP20 ARRDC2 ASNS ASS1 ATF3 ATP2C2 AURKB AWAT1 BCAN BEST3 BIRC5 BUB1 C1QB C1QTNF12 C3AR1 C6 C7 C8A C8B CCN3 CCR5 CCSAP CD163 CDH1 CDKN1C CDKN2A CDKN3 CENPW CEP55 CFI CFTR CHAC1 CHGB CKS1B CLTA CLXN COL12A1 COL6A6 COMP CREB3L3 CSRP3 CTHRC1 CYP3A5 DEPDC1 DKK3 DPYS DRAXIN DUSP10 DUSP8 EDA2R EFHD2 EPCAM EPHA3 ESPN F12 F2 F9 FABP1 FAM180A FBLN1 FBLN7 FCER1G FETUB FGA FGB FGF7 FGG FOS FRMD5 FTCD G6PC1 GC GCNA GCNT1 GDF7 GFRA3 GJB1 GJD2 GOLGA7B GPR34 GPX8 GRB14 GSTA4 GTPBP3 HABP2 HES1 HGD HHIPL2 HMGCS2 HRG ICOS INSYN1 ITGA8 ITGB8 ITIH2 JUND KCNAB1 KCNJ5 KCNK2 KCNMB1 KHK KIF26B KLHL25 KLHL33 KMO KNG1 LAMP5 LHFPL3 LRRC30 LSAMP LTBP1 LVRN LY86 MAP3K21 MBL2 MDK MELK MGP MLXIPL MMP9 MT3 MTTP MUC13 MXRA8 MYL10 MYLK2 MYOZ2 NCOR1 NMRAL1 NOCT NPY NR4A2 NR4A3 NRN1 NT5DC4 ORM1 OSTN PAH PARP8 PCK1 PCYT1B PDE4B PDPN PER2 PFKFB3 PGR PHACTR3 PIGR PIMREG PINLYP PLCXD1 PLG PLN PMAIP1 PPM1J PPP1R1A PPP2R2C PRG4 PRLR PROZ PSTPIP2 PTX3 PVALB RAB17 RGS18 RHOBTB1 S100A6 SALL1 SERPINA10 SERPINC1 SERPIND1 SERPINE2 SIK1 SIRPA SLC15A2 SLC16A9 SLC1A1 SLC1A2 SLC25A25 SLC2A2 SLC38A3 SLC38A4 SLC39A5 SLCO1A2 SLCO1B3 SLCO4C1 SLIT3 SMC2 SPC25 SPINK5 SPP2 STARD10 STEAP1 STEAP2 STK32A SULT1C3 SUSD3 SYT12 TDO2 TEKT1 TENT5B TET2 THBS2 THSD7B THY1 TM4SF4 TMEFF1 TMEM151B TMEM26 TNFSF13B TNMD TPH1 TRIM63 TRIM66 TTC9 TWIST2 UCP3 UGT1A1 UPB1 UROC1 UTS2R VAT1L VCAN VTN WBP1L ZNF385B
Column: skaf310_suppl_supplementary_materials_1.xlsx-Supplementary_Table_S1-Unnamed_7

Paper: PMC12449153
